Source: Rummagene, which extracts columns of genes from supplementary tables. Genes are given as human symbols even where the study used another organism, and not in the table's order.

Genes (45): ADIPOQ AMH BID BIRC5 CCL28 CD19 CD1B CD70 CD79B COLEC10 CXCL1 CXCL3 ESM1 F2RL1 FABP4 FGF2 GLP2R GNAI1 GRP IL13RA2 IL36R INHBA JAG2 KL LTBP2 MC1R NGF NGFR NOX4 OXTR PGF PLCG2 PLXNA3 PTH1R SCG2 SEMA3G SLC10A2 SLIT2 SPP1 STC1 TNFRSF13C UCN UTS2 VEGFA VIP
Column: Table_1.DOC-0-Gene_symbol
Caption: CRC samples, and 45 genes related to overall survival were obtained (Figure 4 and **Supplementary Table 1**)  Click here for additional data file

Genes (9): ELF5 FOSL1 FOXM1 NCAPG SALL4 SNAPC4 TCF7L1 TEAD4 WWTR1
Column: Table_1.DOC-1-Gene_symbol
Caption: CRC samples, and 45 genes related to overall survival were obtained (Figure 4 and **Supplementary Table 1**)  Click here for additional data file

Genes (8): ADIPOQ ESM1 FGF2 IL36R SLC10A2 UCN UTS2 VIP
Column: fmolb-07-604252.nxml--Gene_symbol
Caption: were finally identified to develop a prognostic model after performing six multivariate Cox analyses (**Table 1**)  General characteristics of the eight immune-related genes that construct the prognostic modelSLC10A2UTS2FGF2UCNIL1RL2ESM1ADIPOQVIP

Paper: PMC7729086
